Paper: PMC4882019 (part 1 of 2)
Gene lists read by software from the paper's tables and supplementary files (Rummagene). Names were converted to human gene symbols, whatever the organism studied; row order is not kept.

Column: pone.0154320.s001.xlsx-S1_A-Supplementary_Information_S1_A_qPCR_Validation_Set_Gene_Targets
Caption: further validation (significant gene entity features from microarray analyses are given in Table A **S1 File**)  Tables (A) to (J); statistically significant entity lists from all analyses outlined in above sections.(XLSX)  Click here for additional data file
Genes (332): CD40, IFNG, BAG1, REL, C3, IL5RA, BBC3, TNFRSF21, CD1A, HLA-DRB5, APAF1, LTA, TNFRSF10C, CD93, PTGS2, TRAM2, ABCF1, HLA-DRB3, IL10RB, IL21, PGLYRP1, TNFRSF9, CD3G, CCL21, MAPK10, GBP6, TNFRSF10B, IL15RA, CHD9, CHUK, IL12RB1, CCR8, CSF3, CEBPB, IKBKB, TRAF7, PMAIP1, IFIT2, TRAF6, LTB, IL36RN, CD1C, TP53I3, IL12RB2, PF4, IFNA8, RPL32, IL37, CCR10, GPR21, IL17C, TLR8, IFNA2, BOK, CASP12, NGFR, CASP5, TLR6, CCL2, TOLLIP, CXCL6, IRAK2, CCL23, TNFRSF11B, IL36B, TNFRSF10A, IL1R1, ECSIT, IL6R, TNFRSF1A, IL1R2, CD3E, CXCL14, TNFRSF1B, TIRAP, IL10, TBK1, BIRC3, RELA, CFLAR, CXCR4, MAP2K3, SOCS2, MAP3K7, CD53, BCL6B, FASLG, STAT1, CD4, BIRC5, TRAF5, CASP1, CCR4, AIMP1, IL11, CRP, CYP46A1, JUN, IL4, IL9R, CLEC4E, IL6, CCL4, TNFSF9, CCR6, BCL2L1, BCL2L12, HRAS, AKT1, RELB, CD80, STAT5A, NFKBIE, FOS, ARMCX1, IFIT3, CCL11, CD320, IL2, IL2RB, IL38, MAL, CIAO2A, NFKB2, TRAF4, DIABLO, CD37, CD52, TNFSF12, CD1D, CIAO2B, CCL3, CXCR2, BID, CCL7, BCL2L11, CD2, PELI1, PGK1, TLR4, CD274, CD86, LY86, IL36G, BCL7A, CD14, IL2RG, MAP4K2, HLA-DRA, BCL2A1, CD69, XCL1, NOP53, STAT4, JAM2, FADD, TNFRSF10D, BIRC2, CXCL8, IL26, IFNA14, STAT5B, CD7, CXCR3, IL21R, CASP4, IFNAR2, IL10RA, BCL2L14, IRAK3, SH2D3A, IL7R, TRAF1, IFNB1, PELI2, SOD2, AVEN, TLR5, RPL13A, GK, TNFSF10, G6PD, BCL2L13, BIK, PGLYRP2, IRF7, IL12B, IL25, C5, TICAM2, EIF2AK2, TLR1, IL13RA1, TAB2, BAK1, XCR1, HLA-DRB1, CCL13, BCL9, CD59, BCL2L10, CASP14, TP53, CD226, PLAC8, CSF2, SARM1, CD40LG, CCL5, LY96, SOCS3, IL5, CCL20, TNFSF11, GPC1, RIPK2, PGLYRP3, CASP9, CD1B, CX3CR1, PPARA, IRF1, CCR1, CD163, GBP1, FAS, ST8SIA3, TNFSF8, NFKBIB, IL16, CDH23, CASP2, TRAF3, CD6, IL17RE, LTB4R, ANPEP, CCL26, MCL1, ACKR3, CXCL11, TLR9, HMGB1, MIF, HTRA2, IL17RC, TLR7, CD48, NFKB1, CXCL13, IL22, PPBP, FASTK, CCR9, TNF, TNIP2, CD84, TNFRSF25, TLR3, CCL1, CASP8, TLR10, IL20, NFKBIA, CRADD, IRF3, CAD, CPVL, CCL25, CLCN5, ZNF729, IRAK4, APOL6, DFFA, BCL2, CXCR5, CD302, TNFSF13, BAD, MAPK8IP3, C4A, IL9, CXCL9, COLEC10, IL2RA, IL11RA, BCL10, CD96, MAP3K14, CASP10, NFRKB, BCL6, CCL17, CD209, CD3D, CD33, CASP7, CCR7, CD28, CD244, GBP3, IL36A, TLR2, CCL14, PTEN, CD99, IL3, SPP1, IFI44, TNFRSF19, HSPA1B, IL1A, FZD2, PIDD1, CXCL12, IFNGR1, TNFRSF18, HSP90B1, MAP2K4, HRK, CD74, BAX, MAPK12, CASP3, MAPK8, BCL2L2, IL1B, CCL19, CASP6, CCR3, IRAK1, TRAF2

Column: pone.0154320.s001.xlsx-S1_B-Supplementary_Information_S1_B
Genes (292): NRGN, PKD1L2, CLK1, ARL15, ADCYAP1R1, ACE2, CENPN, SNX10, ADGRG2, MLANA, NELL2, CRYZ, ANKS3, PPIP5K1, VWA8, SPDYE8, DHPS, PCSK6, OTUD3, PKDCC, SCRN3, QKI, BEND7, BLID, ALOX5AP, MCTP1, ZNF93, PPBP, TMEM116, CEP95, MED15, HSD17B2, FAM114A1, ZNF792, SERPINB1, TENM1, LGALS3BP, ELL2, RNH1, ST8SIA5, CASP3, ANKRD34B, PLA2G12B, ZNF75A, GJB5, SRGAP1, ADAD1, PSMB5, ZBTB7B, EN2, GAS6, FCSK, ZNHIT2, COL4A3, ADGRD1, FOS, LNX2, FBXO8, NXN, OR14K1, NMNAT2, BRCA1, GK, AQP7, PCDHGA2, MYL12B, DMAC2, IL1RAPL1, CALD1, KRT33A, LYNX1, GPR149, PSTPIP2, PCDHGA12, PXN, HMGCLL1, RALGAPA1, PROX2, AXDND1, CLIC1, FADS1, NAP1L2, CHMP1B, AGR3, UBE2N, RHOBTB3, NUDT16, CD163, CYP8B1, HIPK1, KLRC1, ZNF334, GBP1, TICAM2, PRKCB, TRHDE, INTS12, LCORL, GC, TSSK4, H2AC25, GRIK3, SPINT4, MNDA, RAI14, CNGA1, EIF4E3, GART, CIMIP2C, JAK2, MYLK3, ARHGAP20, CCDC6, CATSPERT, COQ10B, BEST3, RABGAP1L, VKORC1, DIRAS2, PWWP3B, TBX20, CACNB4, MEN1, ZSCAN16, FRMD4A, TUT7, IFNGR1, ILF2, GHITM, SPATA33, RPL27, PTPRU, DRC3, PROCR, FAM219B, OPRK1, LY75, SAMD13, PARP14, KCNN2, RIMS2, TARS3, ADO, TSNAXIP1, GAREM1, CCDC85A, S100A9, SAXO2, NRN1, SOD2, MAP3K8, USP9X, KIAA1143, SLC16A12, MROH1, GTF2B, EXPH5, CPVL, CD93, TDO2, CSTA, OR10S1, PNPLA8, NLRP5, INA, PCBP3, SAT1, FRG2C, KDM5B, MSL1, TNFRSF19, C8orf34, LRRC2, KCNQ5, BCKDK, PIEZO1, RAET1G, GPSM2, HIVEP1, DHTKD1, H3-3A, TXNDC2, GCNT4, SYNPO2L, CADPS2, FCAR, SCRT1, PHRF1, FOXD3, RNASE6, TUBB1, COL11A1, ANPEP, EFEMP1, KRT222, PBX1, CHST11, PLAC8, UNC13B, AIM2, GNG2, CTSB, H2AC20, MMP13, ATP8A1, CRP, LUZP2, SNAPC3, FYB1, CYP46A1, RABL6, IGF2BP2, KLHL23, ESS2, RPL41, SH3BP2, TBX18, UBN1, AVL9, KLF2, HHATL, EXOG, COL6A2, PIMREG, ANKS1B, SAG, MYO5B, CXCL8, TTC38, CARD16, APOBEC3F, IGFL2, RBM28, ZDHHC9, TRPM6, PRMT2IP, PRKACG, ENTREP1, CITED1, GJB2, PRC1, DDAH1, SUMO1, RDH14, MED21, ZNF264, SAMD9L, RNF17, ARHGAP26, ITPKA, FCER1G, OXCT1, CREG1, PGRMC2, CGNL1, IL12RB1, FAM180A, RTKN, RALGAPB, VMP1, MISP, ARHGAP28, OPA1, ZNF567, SYT14, EEF1D, C1orf162, TBC1D19, CYLC2, DHX15, CDH20, FER1L6, NCR1, OSR2, B2M, GMFG, OR6X1, NOP10, ZNF738, IFI44, WWOX, ZNF777, MAOA, SYVN1, BRWD1, ST7, PSMG2, PSMB9, PDE4DIP, EEF1A1, S100A10, IRF1

Column: pone.0154320.s001.xlsx-S1_C-Unnamed_1
Genes (306): BLID, TUBB1, TTC38, FOXD3, OR10S1, GK, AXDND1, SYT14, ST7, TSSK4, GPSM2, HSD17B2, CCDC6, PIEZO1, ITPKA, NELL2, MMP13, SPDYE8, GJB2, CNGA1, PNPLA8, SAXO2, MISP, DHTKD1, CATSPERT, SPECC1L, AVL9, JAK2, PRKACG, S100A10, NLRP5, GBP1, PROX2, AQP7, RABL6, CIMIP2C, KIAA1143, EXPH5, TRHDE, NXN, APOBEC3F, ANKS1B, SRGAP1, ZBTB7B, ELL2, ZNF792, CXCL8, ARHGAP26, CD93, FYB1, TBX20, ST8SIA5, ADO, GTF2B, ESS2, INA, WWOX, TRPM6, QKI, ANKRD34B, PCDHGA2, C8orf34, PCBP3, RBM28, IRF1, ANPEP, COL4A3, PGRMC2, ARHGAP28, FOS, IL1RAPL1, SPATA33, ADGRG2, RNASE6, PRMT2IP, AIM2, MEN1, VWA8, CGNL1, ACE2, ATP8A1, GPR21, NRGN, CYP8B1, PPIP5K1, ARHGAP20, NCR1, DHX15, NUDT16, PTPRU, OSR2, ENTREP1, GCNT4, LRRC2, MAOA, ZNF334, ZDHHC9, CPVL, MED21, H3-3A, CYLC2, KLRC1, CYP46A1, AGR3, PRC1, MED15, ANKRD13C, CHMP1B, SAMD9L, NAP1L2, CDH20, ADGRD1, LCORL, MAP3K8, PIMREG, GHITM, FADS1, TUT7, SERPINB1, TENM1, FBXO8, KLHL23, CRP, FAM219B, BCKDK, C1orf162, PHRF1, EEF1D, GNG2, BRWD1, CENPN, H2AC20, DHPS, CASP3, PXN, RPL13A, SCRN3, LNX2, FRG2C, USP9X, ZNF777, CITED1, ADAD1, KCNN2, ZNF567, RPL27, MROH1, SUMO1, FAM180A, IGSF6, ILF2, COG8, PSMB5, ADCYAP1R1, ZNHIT2, TNFRSF19, TBC1D19, CLIC1, RALGAPA1, EIF4E3, CEP95, RPL41, PSMG2, FRMD4A, OPA1, SNED1, GAREM1, CNPY3, SAG, MYLK3, NOP10, PWWP3B, GRIK3, LGALS3BP, COL6A2, PCSK6, CCDC85A, KCNQ5, GMFG, COL11A1, MYO5B, DRC3, PARP14, SOD2, NMNAT2, OTUD3, UNC13B, HHATL, BEND7, KDM5B, PLA2G12B, IGF2BP2, TBX18, TIGD1, FAM114A1, PROCR, RNH1, RNF17, CD163, RSPH9, B2M, PCDHGA12, HMGCLL1, DMAC2, ZNF75A, ZSCAN16, RIMS2, MCTP1, DIRAS2, KLF2, TMEM116, TDO2, SAT1, PDE4DIP, ZNF93, SYNPO2L, CHST11, ANKS3, S100A9, NRN1, PRKCB, MAPK6, LUZP2, MSL1, H2AC25, OXCT1, IGFL2, CSTA, TARS3, UBE2N, MLANA, HIVEP1, IFNGR1, GART, OR14K1, BRCA1, SAMD13, SLC16A12, OR6X1, GC, CARD16, RPS8, UBN1, SYVN1, PSTPIP2, FER1L6, FCER1G, EEF1A1, VKORC1, FCAR, MYL12B, LY75, CALD1, SPINT4, CTSB, IL12RB1, PKD1L2, KRT222, CCDC144A, SCRT1, ZNF738, RHOBTB3, MNDA, TSNAXIP1, SNAPC3, GPR149, ARL15, RALGAPB, OPRK1, CACNB4, BEST3, VMP1, RTKN, LST1, CREG1, GAS6, PSMB9, FCSK, KIR2DL1, SNX10, EFEMP1, CADPS2, CLK1, PPBP, RABGAP1L, PLAC8, RAI14, IFI44, RAET1G, INTS12, UHRF1, IER5L, DDAH1, CRYZ, GJB5, PKDCC, LYNX1, KRT33A, HIPK1, SH3BP2, EXOG, TXNDC2, TICAM2, RDH14, ALOX5AP, COQ10B

Column: pone.0154320.s001.xlsx-S1_D-Supplementary_Information_S1_D_-_Shared_Entities_between_the_Gautam_et_al_Data_and_the_T4509_Dataset_from_this_Study
Genes (403): TXNRD1, MIB1, PITPNM3, TAF12, USP33, PPARG, NR3C1, RAB7A, FAAP24, KIF23, RAB6A, TM2D3, ARSI, PARP14, PAK4, RALA, SLC33A1, TRERF1, GTF2A1, ZNF655, MBNL2, ARNT, TRPM6, CLK1, TEAD2, POLR2E, GLIPR2, DYNC2LI1, MDM4, CXCL1, PARP9, NR2C2, UBE3B, PLXNB1, ACTR3, CLIP3, EPB41L2, CTTN, PLXNA2, FOS, IDO1, PSTPIP2, ALOX5AP, PIMREG, ZNF254, ZNF598, DNAJA2, YWHAZ, SESN3, GFI1, VWA8, DUOXA1, SCFD2, EXOSC8, LCOR, SLC16A4, SP2, STAT3, MACF1, HMX2, NIN, INTS12, PPARA, NAP1L2, PRKAA1, ZNF385B, COL11A1, STAG1, DYNC1LI2, GC, ITSN1, ATE1, MYCN, MAOA, ANTXR2, SYPL1, CTSB, SPMIP5, TMC8, CHST11, FHOD3, PDZRN3, CYBB, UBR1, ANKRA2, RBCK1, CEMIP, NPR3, RECK, SDC4, RELB, MED21, ARL15, ARHGAP12, TLN1, CLTC, ZNF205, MPHOSPH10, EWSR1, RCAN3, RBBP9, ATF3, NAF1, KIF1B, DST, TRIO, NPY1R, ATP6AP2, SMC5, CACNG1, ERO1A, ANK1, BCAS3, BID, SOCS7, RAF1, IL1RN, CXCR4, SLC2A3, RFX3, TCF20, PDE7B, MTPN, FAM219A, SLMAP, CDH13, MTMR11, IFNA8, TGFB1I1, SAP30, CDKN2D, SEC14L1, TEKT2, ELK3, NFASC, VLDLR, RFX1, NEIL3, PTGES, TBL2, ZNF808, LIN7C, KIF20A, YWHAE, FN1, PTPRD, MGRN1, PSKH1, DCTN1, ARGLU1, RBM34, REL, PWWP3B, POGZ, RTN3, POLR2L, HSF2BP, RERE, UPP1, FANCL, ZBTB20, PCM1, MMP13, NR2F2, CAMK2G, STIM1, YJU2B, ZNF267, RNF20, INTS5, THRA, EIF4G3, REST, HERC2, FRMD4A, SYNM, NKRF, NFATC1, SLFN12, YPEL2, PTPN11, SRRT, TNFRSF19, LEPR, RHOBTB3, AKAP13, N4BP2L2, GABPB1, PDE3A, CCNG2, SLC26A1, RBM15, GPR137B, MATCAP2, ADAMTS9, BLID, ADARB1, ETV1, PPIE, CYP20A1, NARS1, PASK, USP18, TJP1, FLI1, CREG1, THOC1, EGFR, SPEG, RAI14, ARHGEF10, PSMC3IP, PRKAG2, DPYD, PARD3, DACH1, IER2, ZBTB7B, DHTKD1, LXN, FHL2, CEP120, OPHN1, SLC40A1, RCOR3, MED19, CXCL8, USP12, PRND, KLF2, ARHGAP6, SURF4, CALD1, BRCA1, SBDS, MRPS16, GANAB, HOMER3, EED, YY1, SACS, PLA1A, NEDD4, CADPS2, B4GALT1, CALU, CEP97, UBE2V1, CCNO, PITX2, ATXN10, ELK1, PLEKHJ1, NOPCHAP1, TMEM245, GMEB2, SLCO2B1, IL11, RSRP1, CCL18, PLEKHF1, ZNF23, STAT1, DMTF1, DAZAP2, WIPF1, EP300, ANKRD17, EGR1, ACTR2, ANTXR1, COQ10B, TGFBR1, FBXW11, MAP4K5, CLINT1, FAM167B, PPM1A, DIDO1, POLDIP3, CFTR, PMAIP1, SMARCC2, EPM2A, CTSC, ASPM, TAPT1, HBEGF, QKI, KAT5, GBP1, SH3PXD2A, TPO, DLG4, IFI44, OSR2, CHRNA5, JAK2, SYNE1, MRPS9, ZCCHC2, KIF13B, MAX, LIMA1, FADS1, ZNF106, RFX4, PCSK5, GAL3ST2, MAFB, STARD13, DLG1, PAWR, CYP1B1, CFLAR, RRAGD, ARSJ, HECTD2, S1PR1, GABRE, HSPB1, PARVA, SAG, RORA, ELF4, XRN2, BNIP3L, UBE2H, CHEK1, UBC, EEF1D, FZD4, LEF1, CXCL6, NCOR1, SPI1, HS6ST2, DUSP6, TTBK1, PGRMC2, TOMM70, ZFP64, NCOA2, PPP1CB, GOLGA3, PTH2, CDC16, NEK2, TXLNA, AURKB, PSIP1, BCOR, CAVIN1, SMARCA2, KTN1, IDI1, GNG2, ARIH1, MKNK2, SETD3, KCNN2, SAFB, TAOK3, INPP4B, DUSP10, POSTN, IRS2, SERPINA1, RBM28, ADAR, SNX16, COL6A2, TXNDC2, EBF1, NECTIN3, ZC3HC1, ANKRD10, TEX11, ZNF610, PAX4, ZFPM1, SLC4A7, TENT4B, ZNF226, RFX5, NTRK2, MAP3K8, IRF1, ACSL4, DLL3, PDE7A, PPP4R2, MAP1B, H2AC8, ERN1, CDK7, MCFD2, SH2B3, GOSR1, TRPC1, RAB1A, NFAT5, SKAP2

Column: pone.0154320.s001.xlsx-S1_E-Supplementary_Information_S1_E_-_Unique_Entities_to_the_Gautam_et_al_Data_in_comparison_to_the_T4509_Dataset_from_this_Study
Genes (1915): BRCA1, ALK, PGM2L1, TFAP4, PHETA1, EFS, LMCD1, PLXND1, NR4A2, PLA2R1, IMP4, SLC25A13, ZFP64, KLK14, PPP2R3A, SNIP1, MAOB, AKAP3, CSNK1G1, DUSP1, ENC1, ATCAY, ULK2, NFKB1, MAPK8, HS2ST1, DOCK2, PSME3, DYNC2LI1, ZFX, DIAPH1, THNSL1, CGA, CLCN3, LOX, PPM1D, MKS1, TRIB1, SAXO6, ICMT, GOLGA2, KCTD2, CAT, PCOLCE, CALD1, CTNNA1, CDX1, ARHGAP24, ATP11A, ATF3, NR4A3, GNL3, UBR2, TCF12, PI15, SLC17A5, LDHC, FGD4, CNR1, NTSR1, ZBTB3, ABL2, FBXO32, OLFML2A, MAP3K20, SHARPIN, HES6, MAML3, SEC23A, MET, PRKAA1, FECH, EVX1, NMB, AHSA1, LILRB3, ZNF174, PACS1, ZNF226, BMP4, EDC3, TRAPPC2L, MSRB3, TOP2B, MTMR2, TRAF2, SLITRK4, IP6K2, NECTIN3, RNASEH2A, REM2, POLH, SS18, VLDLR, MN1, VCL, CHD1, GABARAPL2, SOHLH2, RAB18, PPP1R3B, BANP, ANO2, PCYOX1, AKR1B10, TIMP2, CDC42BPB, RCAN2, USPL1, PRDM1, ASRGL1, COL11A1, STIM1, MECP2, SOX14, POLG2, SYNE1, CALCRL, QKI, ATXN1, RAB31, ELMO2, STAT3, PHC3, ARIH2, FAR1, NFATC1, ZNF232, PIK3CB, FGF18, NOLC1, AGO3, ZFPM1, GNAI1, UBR1, SLC30A1, XBP1, SERPINE2, OTUD7B, KMT5A, SNAI1, KCTD20, KCNA3, PLS3, ARHGAP30, DDX5, SLC35C1, LRCH3, DDX17, RAMP3, EHMT1, UTP14A, CPA3, ZXDB, HRH3, HTATIP2, ANKFY1, IER5, TEX14, LMTK2, LAMC1, BCL11A, KLF15, EYA1, RIMS4, MMD, CHSY3, CHN1, H3C1, DIAPH2, HYOU1, TRIO, CTNND1, GATM, DLX5, PRMT1, PHACTR4, YPEL2, RABIF, NSF, ABI3BP, PFAS, MRPS16, NOP58, APLN, SRF, STARD3NL, TEKT4, PJA2, H2BC11, GTPBP3, IFNA21, SF1, USP47, BAG3, PPP2R2A, DYRK3, SENP8, ZNF331, ADSL, LUM, SAR1A, CENPM, PAPSS1, TNFSF11, PLXNB1, TRAPPC9, GLIS3, MMP13, RARB, PLXNA2, CAPRIN2, NKRF, CP, RBMS1, HMOX1, SIM2, TBPL1, TNFRSF14, CFAP298, HEYL, STYXL1, WT1, MAML2, NR5A2, GPR4, CHD4, BCAS3, PYGO1, HDAC5, ADAMTS1, ADAMTSL4, ST3GAL6, ATAD2, PPP3CB, PIK3IP1, SOD1, FAM219A, HMGA2, TRIOBP, CSTPP1, ARHGEF6, TRPM6, STK38, TIFA, MMP2, SAR1B, PPP1R14C, EID2, KLHL42, ATP10D, H2AC11, CLK1, EEF1A2, TP53, GPRC5B, RASL10A, NIPBL, CYP2R1, FAM107B, EMC1, PRPH, ZNF675, F2R, SLC6A5, BNIPL, ARL6IP5, PPP1R15A, DUSP10, MAGT1, ARK2C, BLNK, GPALPP1, NOAZFP, TBC1D16, EPM2A, SMAD1, NAB2, UBTD2, GABBR2, CLEC16A, ACSL4, HOXB5, CA12, GPR78, CNTN6, CALR, VDR, SLAMF9, MAP4K4, COL6A1, TNS2, ADD1, CDK6, PSMD14, MED19, AHCTF1, SERINC3, AARSD1, CHRNB1, LAMP2, PLK2, HK2, MYO1B, LCOR, DGLUCY, ATL2, NCOA6, SSBP3, CDC42SE2, NMT1, ZNF207, RAD17, CROT, RSF1, OSGIN1, TRIP12, DPYSL3, MAML1, N4BP2L1, NFKBIZ, HIC1, FOXO4, ACVR2B, DPYD, SMAD5, MYO1D, UBE2V1, SACM1L, HSF1, FBXW7, DNAJB4, MED13L, KCNN2, RAB33B, CEMIP, DYRK2, TRIT1, BAIAP2, UBA3, CCNB1IP1, DUOXA1, CXCR5, CD86, RSRC1, ERMP1, DNAJC10, HOXC9, PTPN3, OAS3, TWSG1, PRKACA, KIF24, EFNB1, ZNF350, CBL, RNF7, EREG, ATP8B2, BASP1, KLF7, ZFP91, RNF125, WDR6, NOTCH1, PHKB, DACT3, BRI3BP, EIF4G3, GADD45G, REST, SMC6, SIPA1L2, FHL1, IRF6, BCL3, CYP24A1, CAPRIN1, C1QTNF1, SNRPD1, ABRAXAS2, NCOA2, TOR1A, SCG2, NFAT5, KCNJ2, ZNF442, ADAM10, TSHZ1, SEC61A1, PTPN6, ELOB, ILF3, RPA2, MBTPS1, UGCG, KLK6, SLC7A5, DLG4, HOXB9, RNF38, OSBP, RAD54B, RXRG, ELOVL3, SYNM, PCSK5, SULF2, MFGE8, ARF3, YTHDF1, ETHE1, IRF3, ACSM1, ELP4, SCFD1, ZNF180, TAF9B, RDH13, THAP8, SIAH1, GPR155, EXT2, CFH, POU4F3, ICA1, STX16, SERPINF1, ZFHX4, SLC7A8, PAICS, PAM, USP38, NUMB, RAPGEF5, CABP5, SEMA5B, PIP5K1B, POGZ, RAD18, C5AR2, RP2, HYAL2, NSMAF, MAFF, ADAMTS3, NOTCH2, PDGFC, INIP, ARHGAP18, KCNE4, TUBA1A, CUX1, SLC5A7, H2BC21, SKI, TRIM2, GUCY2C, PDCL, SMPD1, KCNIP2, UNC119, UBALD1, NCOA4, CAMKK2, BORCS5, POLR3G, ITGA11, ITGA5, HECW2, CRTAC1, UBAP2L, EPN2, ARL3, HNRNPU, C1QA, POLR2G, ICAM4, EFNA4, FOCAD, IFNG, INTS7, ZZZ3, PCMTD1, G3BP2, ACAD11, OTUB2, STRBP, BRF2, MCPH1, TPP1, MKLN1, BCR, SCT, LMAN1, HUS1, ZNF436, PAX4, TTC23, HDAC4, CXXC5, SLC25A36, PTN, ZER1, SET, NID2, YBX1, DACH1, ZNF250, ISG15, CAMP, AP3M1, IL6, TEAD2, DSC3, PDE7A, HOXA9, DNAJC1, SYT12, RNF141, RBM25, CDKN2C, SLC40A1, PLA2G4C, RAF1, SRP72, ICAM3, MMP12, AMD1, RFX4, STAT1, SATB2, PCYT2, PDCL3, NFYB, CPAP, ACO1, OR7C2, NEK4, OSBPL8, TBX3, CD14, FLNA, MBNL1, BACH1, BID, TRIM56, ERBB3, PSTK, SECTM1, PRKAG2, ENDOD1, PARS2, SMARCC1, GLI2, IHH, ADGRB1, ZBTB40, TENT5C, CYP26B1, HSPA2, ZNF655, SLC27A2, NR2F1, LRP1, CDK4, HDAC6, IMMP2L, SP7, ASIP, GTF2H3, CDO1, SLC44A3, QPCT, CCL5, IFNA6, GAPVD1, RAI14, MCFD2, USP33, PLAG1, TBL2, CDC25A, ALDH1A3, PHB2, UBE3A, CTSC, FKRP, SLC16A5, CAPZA2, RIOX2, SP2, TBKBP1, FUT6, SLC6A8, SP1, DNAJB1, GMFB, PDE7B, SLC11A2, JARID2, FBN1, CTH, CD53, STXBP3, CXCL12, PPFIA4, BET1, ZNF644, SLC22A16, SCD, RHEBL1, ELK4, TRIM8, EBF1, DAD1, MACF1, TNC, HMX2, CLOCK, HSD11B1, NTNG2, LIX1L, IMPACT, OSBPL2, NAB1, P4HA3, RRBP1, MEF2D, NIBAN1, VAMP1, ADAM17, SERPINB9, BHLHE41, TRAPPC2, F2, S100A14, CXCL10, EIF4G2, KIF7, PI4KA, MAPK1IP1L, NACC2, HSP90AB1, ADGRA3, EPAS1, ADORA3, MME, RALGDS, IRAK3, GPR68, H1-10, CDCA4, SMAD6, IKZF5, FABP4, RARA, HINFP, COL15A1, SPAST, HSPH1, ABCC2, ZNF239, STMN1, HEY1, CD248, PBLD, PDX1, SRRM2, DNAJA4, LEPR, ZC3HC1, GSG1, SERPINE1, TRIM63, ITSN2, IRF4, NF2, LEFTY1, SLC25A14, TSPAN31, MDM4, TNFRSF18, PPA1, ARHGEF17, ITGBL1, C19orf25, CFHR1, ALDH1A1, TEAD1, GLS, PSTPIP2, SKP2, RAB9A, CLDN12, NOG, SRRT, LRP5, MGARP, ZNF211, TRAK2, RTL6, ZW10, ARHGEF10, CXCL3, SAV1, WASL, CACNG7, SPOUT1, SP100, ZFC3H1, CREB5, ANTXR1, EP400, TP63, TRAF4, CTDSPL, MYH10, PPP1R2, SPAG4, CCNG2, MTFR2, APOBEC3B, BMPR2, MITF, SOX17, EDNRB, ZNF653, COL6A3, CADPS2, ZNF165, ANKRD17, CALU, MDM2, NAV2, ATF6, MRM3, SMARCB1, POU4F2, FER, PDLIM7, MPPE1, EPC1, LIFR, NPEPPS, CAMK2A, ARID5A, DCN, SH3PXD2A, TNFSF13B, FIGLA, ORAI1, ANXA7, CPEB4, MAFG, PURA, MTPN, ARHGAP12, BAMBI, AGL, ID1, MYCN, FBXO30, MTERF1, CREB1, DGUOK, CHST10, UBQLN1, BCLAF1, TIMELESS, ACADM, CYP39A1, PDXP, ROR2, IDI2, CITED4, STAT2, THBD, PTGER4, VWA8, PDZRN3, MRTFA, AFF4, GFRA3, RASSF5, INO80D, CHM, PIK3AP1, SPIB, RAB5B, RORA, FLI1, POU1F1, MGRN1, FAM53B, GBP3, VPS13A, IFNA5, MSX1, FAM111A, ZNF502, CA11, SCGB1A1, PRDM2, SLC19A2, ETV4, AUH, ZNF706, RGS10, WNT10B, ARL1, OAZ2, TRIM29, SCLT1, GFI1, ASB7, FKBP6, DOP1B, ASNS, GRIN2C, PGR, PAX2, CLEC1A, AZIN1, HIF1A, FADD, EDEM1, FGF12, UCHL3, OXSM, UBE3B, ZNF616, MTERF3, ARRB1, TPO, NDUFA5, SON, WIPF1, EIF4G1, GH2, SLC20A1, SNX13, CHEK2, L3MBTL3, MAN1A1, DESI2, NADK, SLC16A7, BCOR, FOXN3, HNF1A, MFAP3, PIMREG, TXNIP, RB1, C3, CAMK2D, ELK1, EN1, JADE1, UBE2G2, PTPRA, DCBLD2, DNAJA2, DCTN1, JUN, EDN2, PRKAR1A, TXNDC2, GPS2, PPARG, GPC4, DOCK7, MAT2A, TTN, YWHAB, EPB41L2, IFT80, E2F4, RNF214, CREBBP, GUCY2F, TACC2, PALB2, PITX2, PFN2, KLK9, CTDSP2, NLRP3, RETSAT, SAFB, USP45, OR56B4, TWIST1, GOLPH3L, ESR1, GCLC, STAT5A, GUCY1B1, RYBP, TM2D3, TXNRD1, NSMCE3, RFX3, NR2C2, NIPA1, GAB1, DNAJC27, SLC27A3, THAP5, CEBPE, CAPN3, POLR2A, DDIT4, PRRX1, GUCY2D, SUDS3, IL1RN, TAF4, RTF1, PCDH18, CYP26A1, RUVBL2, SUFU, PKD2, APBB3, NFKBIA, DENND5A, ACACA, PCYT1A, TRIM21, CD55, COPG2, PDE2A, NTRK2, HS3ST5, NRP1, LAMA5, ERCC6, HLX, ID3, FH, DHRS3, CBFA2T3, RRM2B, KANK1, BAZ2B, ITIH3, EDF1, SMARCE1, NACC1, CRYBA4, GALNT1, SP3, POLR3B, CDC42, PAK5, DERL1, IFNA14, FHL2, AGPAT5, MORC4, EZH2, PCDH1, ZBTB16, UBE2B, PPFIBP1, TOR1B, EPB41L4B, ZNF205, GM2A, DDIT4L, CANX, DLL1, TJP1, IGFBP1, ATE1, PLCD3, MBIP, ATG10, BAZ1B, KIT, RAPGEF6, DPH1, ANLN, IMPA2, GCN1, CGRRF1, FOSB, TMC6, LAT2, CREBL2, SMAD7, ITGB5, PNKD, CCNE2, SRC, SMARCC2, MAP3K7CL, NRIP1, VWC2, AXL, MYH9, KANK2, CTBP2, PPRC1, CYFIP1, UXS1, TGFBR2, EHBP1, LPAR1, NUDT9, FSTL1, SPIC, ABHD2, NAP1L3, INPPL1, RASD1, SPMIP5, PAX7, GAL3ST2, FGR, EDEM3, CCDC134, BAG4, ASPH, PIK3R4, FLNC, KRT7, STARD13, NR2F2, FBXO21, RXRA, CASP8AP2, MFN2, TMEM245, SQSTM1, ID4, FOXO3, PSIP1, MTA2, CLIC4, TNFAIP3, SNAI2, CSNK1E, MAP4, CREB3L1, TENT5A, EEF1D, SIX4, CDH2, CREB3L4, VAV3, TSGA10, ALDH3A2, DNAJB13, H2BC9, RGS2, RBBP6, SIN3B, BLCAP, JUNB, FOXJ2, JUND, PSRC1, ROBO3, FOXF1, ANKRD10, H2AJ, TBC1D8B, SERINC1, WTAP, AQP8, SFRP4, LRRC8C, HTT, LPIN2, SKIC3, PIK3R1, SMAD4, PHGDH, ADAM12, IBTK, CDYL, UBE2H, VCAM1, STK35, DHX40, CLK2, RCBTB2, KLF10, STRN3, SBSN, DUSP6, ZNF484, RCOR3, THOC1, CBX6, ARMC10, HERC2, CKS2, TNKS, NTHL1, SOX18, TMEM115, ADH7, EPS8, CEP120, SLC33A1, RBBP9, AMFR, ETV1, ENPP2, AKAP7, MTMR6, SF3A3, ARL15, MAP2K4, RPS6KA3, TRPV4, SDCBP2, EMC9, TACC1, ADAMTS4, HNF4A, KCTD12, EIF2B5, SGMS2, FAM117A, PTPN14, FAM20B, TPM2, POU2F2, NPAT, EGR3, HES1, ATP2B4, MFSD6, SSH2, FEM1B, TNFRSF11A, DDB1, PTP4A2, DTNBP1, MMP10, RAB6A, LIN7C, PGC, IRF8, GPR150, MICALL1, RAB1A, NCSTN, GEM, SETDB1, MAP1B, NEK6, CMPK1, HPS6, RRP1, TRPC1, MINPP1, ZIC4, GPRC6A, CCR7, DGCR2, NUB1, CRABP2, CFLAR, JMY, HS6ST2, SKIL, PCDH19, PLEKHB2, A2M, GAS2L1, YWHAZ, HDAC3, SRP54, TAF6, RSRP1, ITGA6, NDRG3, TTL, CCNO, PEX5L, ZBTB4, RBP7, POLR3K, ZC3H12A, HSD17B6, DOCK11, FOXA1, CCL15, KHDC1, TMBIM6, ZSCAN21, CDC16, VPS45, LPAR5, HIPK3, TAF5, TTK, IFIH1, TCEAL7, HOXC4, CANT1, CLDN11, JPH3, FEZ2, PPP3R1, SLC38A3, CDKN2AIP, ATP6V1H, WASF3, FRMD4A, MYLK, PTPN13, GNG12, CCNT2, DST, FAM13A, POLRMT, INPP4B, SERP1, TYMP, UBP1, UCK2, GNB5, SMAD3, SH2D3C, G2E3, PHF2, EEA1, TAPT1, COL1A2, ATP8B4, CTNNB1, CACNB3, EED, PCM1, NRG1, ANK1, TANK, ATP6V1G3, COL4A5, MTIF3, CERK, CHMP1A, TLK1, MAP2K7, CTSS, ATF2, ERRFI1, PARP14, PML, ISLR, VAMP7, FN1, ARCN1, FGD6, TOLLIP, MVK, FERMT3, PRRG2, EFCAB7, CASP1, CDKN3, ARC, KPNA6, NARS2, CEP68, TIPARP, ZAP70, ENTPD7, PRMT6, NUBP2, TEF, RBM17, ZNF184, MMP9, LAMA4, STAT4, TACR3, CD80, MAP1A, CCL2, PTGER2, ATP6V1B1, USP9X, ITGA8, NDUFAF5, KLHL41, ASAP3, YARS1, GOSR1, SLC27A4, SH3RF1, GLCE, IFNW1, SEC24D, ZNF622, PKP2, FAAP20, RASSF9, MID1IP1, CREB3L2, VAV1, DR1, PAK1, TRIM14, DUSP15, GRB2, KCNMA1, MAP2K2, PTGFRN, UBE2D2, SEC61G, DMGDH, HIVEP2, AFF1, ARHGAP6, GFER, STC2, LHX1, PREX1, OPTN, ZFP36, ANKRD49, ZNF189, MSN, KAT2B, ARMCX5, MAPRE1, PTP4A1, RERE, RFC1, SIRT3, PRKDC, PIK3R2, IRF5, GJA1, KLF4, GADD45A, ASAP1, LHX5, PCDH7, HSD17B4, SUPT6H, ANKRD42, EGFR, EXT1, SERINC2, SMARCA1, GTF3C4, JAZF1, SELPLG, EMG1, RAP2B, PGRMC1, CES2, GNA13, RNF41, CKAP5, CCL18, TTBK1, POU4F1, IL1B, PNLIPRP1, ART5, TICAM1, ABHD5, CMKLR2, KLF13, ZNF598, SETD7, KLHL24, GGCT, TIMM17A, TUBGCP4, PLOD2, ZNF385B, CAPS, CD70, NSMCE2, COL14A1, CHRAC1, RARG, DNAJB2, RERG, PDE4DIP, GSR, PPARA, TMEM158, OGDH, ANKRD6, PER1, IRAK1, ARF6, DOCK6, GLIS2, ZCCHC24, ZFP36L2, CELSR3, SFRP1, STC1, ZNF292, NNT, RFX2, IFI30, SLC3A2, ARRDC3, NIN, ALDH8A1, USO1, EGF, PHLDA1, CEBPD, IFFO1, MANBA, SGCB, PRKCH, ZFP36L1, DNER, FOXL2, TXN2, NOCT, GPR162, AQP3, INTS2, ZDHHC3, SETD3, TPMT, ETS1, GBE1, CHORDC1, GMNN, CCN4, AKAP8, ANKS1A, DDX28, ANK3, MLYCD, TRAF3IP2, SGF29, NFASC, COL12A1, PRDM10, ARAP1, STOM, PTGES, TBX4, MED6, CCND2, TOB1, CBLL1, ALCAM, MAL, SLIT2, SLC16A4, RTN3, TUBE1, NFIA, CTNNAL1, SLMAP, STX2, NQO1, MMP14, SIDT2, ADAMTS9, AHR, MYO9B, PTGS2, SEMA3C, ACTR5, GTF2IRD1, REV3L, ROBO1, BFSP1, HOXB6, AMHR2, EPB41L1, PCNX1, MYEF2, SIRT1, ACP4, ZCCHC10, TNIP1, PPM1A, FBXO38, DSTYK, AR, SGK1, EPHB4, KBTBD8, TSC22D1, SRPK1, STAT6, H4C1, PIP5K1A, RFXANK, SIM1, PWWP3B, PPP1R12A, GREM1, CEP162, DYNLL2, PDE3A, SIAH2, GTF2H1, IGSF3, LUZP1, ARNT2, ELOVL4, MR1, ZNF423, ZMAT3, NFIL3, PRSS21, SSR1, CHST7, AOAH, ARHGAP5, TRPS1, TNFRSF10C, ACTG2, ADIPOR2, CHL1, LNX1, CBFB, PPP2R2B, ZBTB17, SLC26A9, P3H2, HEXIM1, COPB2, ESR2, IGDCC4, ZNHIT3, RIPK4, ZNF688, SERPING1, B4GALT4, PTPN21, HCFC1, CBX5, ZRANB1, ZC3H8, SF3B1, MRAP, UBR7, POU3F1, CLSTN1, SFMBT1, ADNP2, DMXL1, RAB11A, LRP10, SALL2, GLCCI1, BCS1L, WNT5A, GIT2, SPEG, ALPG, TMEM17, ZNF687, TTC3, ZBTB20, FOXE1, ARMC1, SLC7A9, SEC62, ZMPSTE24, NIF3L1, ZCCHC2, MAP3K10, ZNF224, DLD, FKBP4, REV1, TPBG, NEK11, FHOD3, SLIT1, IRF7, NANS, TJP2, AZI2, AGFG1, TULP4, TP53I3, CABLES2, PLCL2, SLC9D1, OTOF, ARHGEF7, NCKAP1, PDK4, RUNX1, FZD5, RFXAP, ADORA2B, FRS2, GPBP1, NRG2, DENND2B, UBC, GANAB, SMARCA2, CSGALNACT2, STK38L, CRK, DNAJA1, APP, RPS6KB1, LSM14B, USP10, DIDO1, SLC30A5, ZFR, NR6A1, PIP4P2, HDAC8, AASDH, PTTG1, HNRNPDL, PTP4A3, MTX2, ODC1, CENPH, IL23A, HOXC8, GABPB1, PARD3, DLC1, NFATC4, CDKN1A, NFKB2, ADAM9, RFLNA, NR2C2AP, KEAP1, PRKCD, CTPS1, ZNF106, RAD9A, UBE2D3, CHRD, PRKG1, KIF3A, RBM39, PIK3C2A, IL5, ARSI, P4HA1, HOXB7, PTPN12, RRAGD, GNG2, ACOX3, CREM, PILRA, TRPV6, PRELID3B, CD2AP, NFX1, N4BP2L2, CHST11, RORC, PPP3CA, UBE2W, TRIB2, UBIAD1, CDON, AGPS, UTP20, TAF7, OMA1, SH2D2A, PPIH, CYP1A1, RAD23B, SCYL3, HSPA8, GADD45B, IRF2, GAD1, TRIM69, LRRC15, IL1A, GPR135, AGO2, OR7A10, NQO2, LHFPL2, KIF27, POU2F1, ADARB1, NEDD4, CARS2, ECSIT, CCL20, MATCAP2, ADPGK, ARL5B, NR3C1, ARF4, RELA, ARFGAP3, F11R, ZNF410, OPN5, STAM2, GUCY1A2, ZNF23, SLC7A14, DGKA, UBE2Q2, CFTR, BCAT1, GEMIN5, GUCY1A1, MOGAT1, KIF23, CHSY1, CYBRD1, ZBTB10, FRS3, RDH16, TP73, LRATD2, LIF, GGA3, PID1, SPARC, P2RY10, TGFBR1, ALX1, SLC39A8, RPUSD2, HSF2BP, MTF1, SHC1, SLC44A1, ETV5, HECTD2, FZD3, TMC8, ACP5, ZNF141, RB1CC1, PPARD, GPR61, TRH, CIART, FZD6, GTF3C1, ABTB2, TTC5, NOP56, EME1, MPP3, USP30, KLF9, LITAF, PMAIP1, COL6A2, GRHL1, GPBP1L1, BCL6, FAP, BMAL1, BATF, GPRC5C, KCNK5, SIN3A, ANTXR2, ITGA10, PALLD, SERPINC1, UPP1, SCFD2, BARX2, CASD1, CUL1, RIPK2, EXOC4, CMTM8, RUNX2, TIMM44, POR, MLLT10, COL1A1, PTPRD, TNFRSF19, ATP11B, LGI1, NDP, MXRA5, COLEC12, RPRM, MPHOSPH8, COL3A1, NFKBIE, TRERF1, ZNF254, SOX13, SPON2, TGM2, PIN1, FBXO15, PUM2, BACE2, FNBP1, DDIT3, GDNF, ACSS2, ALPP, ZEB1, PARP9, NRAS, GSE1, MAP3K13, KIF1B, SAP130, AKT3, FBXW10, THBS2, PAWR, HHAT, EDN1, FOXM1, PMEPA1, DPEP3, HIP1, NDST1, MARCKS, GSTO2, CEBPB, KLHL21, ATP6V1C1, AP1B1, RND1, MAOA, EPB41L3, MNT, HSPA4, ASAH1, CAVIN1, PAX3, IGFBP5, MKNK2, EAF2, MYC, WSCD1, PLK1, MUTYH, SPTLC1, RTN4, DENND2D, IFT70A, CDCP1, E2F1, B3GALNT1, ARGLU1, PRMT3, AMOTL1, PPP1R3C, SPP1, IFNGR2, SIRT6, ADD3, SREBF1, MEOX2, HOXA5, CXCL1, EPB41, ADCY7, CEBPA, CLIP3, SIRT4, ELAVL1, MXD4, RAPGEF1, TMT1A, WAPL, DLG5, DRAP1, INTU, IGFALS, YJU2B, PSTPIP1, KDM8, MMP3, IFI16, EXOC2, IL13RA1, SPDEF, OS9, ENO2, CLEC7A, PAPSS2, ATP2B1, TLR4, SMC4, TMF1, ZBTB7A, CAMK2G, MPP1, SERBP1, EVI5, TRIM24, CTSB, SMARCA4
